Paper: PMC11304277
Gene lists read by software from the paper's tables and supplementary files (Rummagene). Names were converted to human gene symbols, whatever the organism studied; row order is not kept.

Column: CAM4-13-e70090.nxml-TABLE_1-Gene
Genes (27): ADRB2 SESN3 HSPB1 FNBP1L KRT15 MET PTK6 DAPL1 ITGA3 BAG3 RAB39B S100A8 IFI16 TNFSF10 SRPX TSPO TP63 PYCARD FGFBP1 UCHL1 FOS S100A9 CPA3 TMEM150C SVIP SFRP4 CX3CL1

Column: CAM4-13-e70090-s005.docx-0-Table_S1_Primer_sequences_for_real-time_fluorescent_quantitative_PCR
Genes (13): ATG2B ATG9A MAP1LC3A ATG12 ATG14 GAPDH ATG5 ATG13 ATG16L1 ULK1 ATG4D ATG7 MAP1LC3B

Column: CAM4-13-e70090-s004.docx-0-Table_S2_571_DEGs_associated_with_RBBP4_in_the_GSE30219_dataset
Genes (550): SLC6A8 DDC KRTDAP AGT ST6GALNAC1 EXO1 CYP4F2 ENDOD1 TMEM117 CDCA8 RHOV CDH3 CA11 TOX3 FOXE1 CAV2 ADH7 CDH2 GPC1 ZMAT4 CBFA2T2 PTK6 WNT5A C16orf54 TTK FOXQ1 SERPINB3 THBD ANXA3 BUB1B MYL6B RAB27A FAM110C OTULINL CFAP251 MET PRTFDC1 FAM221A MEST SBK1 VSIG10L NEK2 CLDN3 FGF9 PPL ZIK1 CD109 FZD3 FNBP1L SEC11C LRRN1 INA PIGR SQOR DTL PCDH8 QPCT ZNF711 RBBP4 CXXC4 ROBO1 ZNF232 TST ITGA3 IFI27 ZNF850 MEX3B ZFP69B G6PD UBE2C RASSF9 AIRIM CES1 SLC7A8 UBE2S ZNF750 TMEM40 IL20RB CA12 TCN1 MVP DYNC2I2 PKIA MNS1 TPX2 LAMB3 GPR87 ORAI3 MYB PITX1 HAS3 EPHA2 FAM3B SLC12A8 CSTA LAMC2 SVIP BTBD3 PRRG4 TFF3 KLK10 TMEM170B CENPV CYP4F3 UPP1 NUSAP1 SCN3A BAG3 LYPD3 SYT13 SCEL UBE2T UPK1B LMNB1 CLDN11 STIL PNMA8A S100A8 MSH2 HCAR3 PRKAR2B FEN1 MMP13 INSM1 CPA3 C3 HJURP YAP1 SLC10A4 USP1 TOP2A POU3F2 ACSL1 BAALC CDH12 EGFL6 KRT13 KLK6 ISL1 SPRR1A ADCYAP1 GJB2 PEG10 RNF182 TYMS AKR1C2 RYR1 DAPL1 KRT14 EVA1C TNFSF10 OSMR SLPI MAGEA12 SPATA17 DHRS9 ATAD2 BNC1 EPDR1 GCNT3 COL17A1 MMP7 AKR1C1 HMX2 ADH1C CTPS1 ELMO3 MAP7D2 UBE2QL1 SPAG6 ABCA12 LIN28B C4orf46 CDC20 AIM2 NHERF1 SESN3 CCL11 GPAT3 KRT5 SCGB2A1 ZNF439 RAD54B MCM2 CHRNA9 KCNJ15 TMPRSS11D NEUROD1 NEFH CDC7 FXYD3 SMAD9 CYP4F11 RNF135 GPR15LG SFN LCE3D S100A6 TBC1D2 INAVA RASSF6 ULBP2 TPSAB1 NTS SOX4 KLK8 NPTX1 ELAVL2 CAV1 GJB3 SERPINB5 TENM2 COL10A1 S100A2 SRPX NASP KLF5 AVPI1 CLCA2 TSPO PRNP PROM1 CENPF GNA15 ZBED2 LHX2 GCH1 VASH2 GRP FRMD6 RAPGEFL1 HLF MMP1 NQO1 PROX1 NUF2 SPAG5 C5orf34 CLDN1 DSC3 KCNH2 DMKN ITGA2 TMEM178A SPC25 ERI3 MDK BRI3BP SH3GL2 SKA1 IFI16 SFRP2 POU4F1 CXCL1 SEMA4B SVBP DEPDC1B TPRG1 DPP10 CFH TRIM9 NKX2-2 CLDN8 PTBP2 FOXF2 IMMP1L FIRRM TUBB2B SACK1B NOL4 NPR3 PCP4L1 GINS1 TMEM154 GPR137C LTF RNASEH2A PTGR1 KIF20A S100A10 ERO1B ZNF738 KIF14 ACYP1 CAPNS2 ZNF670 GJB6 ZWINT PTHLH KLHL23 DUOX2 TPSB2 SPRR1B KIF4A NARS2 DSG3 ADORA2B C1orf116 CERS3 CX3CL1 PIMREG TMPRSS4 RHCG KRT16 CBR3 SUSD4 KCNMB2 ASCL1 MAD2L2 TEX30 PDZK1IP1 SYTL1 PKP1 SRXN1 VSNL1 ETFB KIF2C TMEM150C CCNB1 HYAL1 ESPL1 PLAU RIPPLY3 TMPO SPIN4 CD44 MARCKSL1 CRACD IL17RB GDAP1 KRT6A SS18L1 SCG5 TRIT1 LRG1 ADRB2 HENMT1 TMPRSS11E TXNDC16 LRRC8E NTRK2 TSPAN1 SETBP1 FOXA1 CCNE2 KCND2 SLC20A2 SYT4 SCGN WDR76 CYP2S1 KRT15 ADIRF NECTIN4 PLEC ALDH3A1 MLLT11 TSPAN12 ABTB3 PPM1E SST TSPYL5 NDC80 MFAP5 MN1 PYCARD UHRF1 SPINK5 PTPRZ1 AGO3 HES6 LCN2 KIF5C LAD1 CA2 RALYL DPP4 FOSL1 HSPB1 S100A16 GRHL3 PPARG ABCC3 YPEL1 DGKA CH25H ANXA1 BLVRB AHNAK2 ANXA13 NT5E MALL MELK CCND1 C19orf33 WNK3 RRM2 OTUD3 SGPP2 CLGN LDAF1 MYOF OIP5 KIF18B C14orf132 KLK7 CYP2C18 S100A11 GNG4 PLAC8 FAT2 SEPTIN10 ZSCAN16 NBEA SOWAHC CBLN2 GAS2L3 AADAC CRYBA2 LY6D RPRM DLGAP5 SOX11 DNALI1 MMP3 E2F8 GPR19 HEPACAM2 TNFRSF12A TM4SF1 FOXO6 CALCA FGFBP1 KLK12 MAOA IL36G SOST PI3 AKR1C3 RAB7B EFCAB7 FGL1 SSX2IP CDA SLC25A43 PGBD1 CBR1 RAB39B CDCA7L CRYBG1 SLCO1B3 SBSN PODXL2 ASRGL1 STEAP2 LY6E S100A14 AMPH SERPINB13 PBK CXCL14 TP63 NCAPG SACK1A NAP1L2 DKK1 DONSON PSRC1 EZH2 APOD CAVIN1 SLC25A21 CPE CD24 LPAR5 CDKN2C PLS3 GAS2 TRIM29 ITGB3BP TRIP13 IGFBPL1 CHRNA5 CTAG2 RACGAP1 SDC1 HAUS1 FOS KRT6B MAGEA6 SCG3 RAD51AP1 RCC2 TET1 ST6GALNAC2 STEAP1 HOOK1 SNAP25 KDM1A SPRR3 DEPDC1 KIF15 GBP6 SFRP4 GMNN MAP2 KIT SERPINB2 MPZL2 TRIM16 ZNF239 ELOVL2 ZNF804A SNAI2 SLC36A4 IGFBP2 VTCN1 PCSK1 RAB38 RHPN2 RBM38 GJB5 EYA2 SGK1 SLAIN1 FOXG1 LRRC10B AKR1B10 REEP6 TAGLN3 EFHD1 FBXO5 MEX3A DNA2 INHBE RNF39 TRIP6 UCHL1 S100A7 IVL PRIM1 CLIP4 S100A9 MAD2L1 NSG2 RNF183 RAD54L SLC7A11 IL36RN MATCAP2

Column: CAM4-13-e70090-s002.docx-0-Table_S3_325_Key_DEGs-Autophagy_gene_relationship_pairs
Genes (11): RRM2 NOS3 CSF1R VIM GSTM2 MYC MMP9 CALM2 CALM1 ACTA1 DPP4

Column: CAM4-13-e70090-s002.docx-0-Table_S3_325_Key_DEGs-Autophagy_gene_relationship_pairs_1
Genes (174): LENG9 MAPT EIF4G1 DHRSX VPS39 ARSB RUBCN ATG16L1 DRAM1 SLC35B3 PPARGC1A TNFSF10 MAP1S LAMTOR4 SNRPB DEPP1 CISD2 FUNDC2 POLDIP2 UBQLN2 PPY TM9SF1 RALB SLC25A19 NLRC4 TMEM150A BOC BECN1 CTSA EPM2A P4HB FANCL CTTN RAB8A TMEM39B UCHL1 ATP6V0E1 NUP93 RGS19 PSEN1 GBA1 SNRPF PINK1 SCOC PELP1 GRID1 LEPR EIF4EBP1 CSNK2A2 CTSB ITGA3 S100A8 FKBP1B UBQLN4 DAP GDF5 RRAGB LZTS1 VPS18 MAPK8IP1 FABP1 CTSD EXOC8 REP15 MYLK KRCC1 ADAMTS7 TP53INP1 SH3BP4 SCN1A IL10 VAMP7 TNIK SQSTM1 PDK4 SLC22A3 WDR6 ATP6V1G2 ST13 NRBP2 ATG4D ATG13 EEF1A2 MTCL3 NHLRC1 MAP3K12 FYCO1 QSOX1 FBXO7 SESN1 MT3 VAMP8 BNIP3 PRKAB1 VPS26A RASIP1 ITGB4 CLVS1 MYC RRAGC EI24 PI4K2A HTR2B TP73 TRIM13 BCL2L11 EXOC4 DAPK3 RPS27A STOM VAMP3 ANXA7 VPS37D CASP1 ATP6V1E2 TUSC1 ATP6V0C CHMP6 PSAP ATG9B MAPK3 STX12 MUL1 MAP1LC3C TMEM74 HSPB1 ATP6V1G1 IFT20 CHST3 FGF7 TEAD4 RELA PHYHIP FOS HMOX1 TMEM59 CD46 IKBKB WDR45 CASP8 ATF4 STAT3 RAB11A SLC1A4 SAR1A CAMKK2 RHEB VDAC1 TOMM22 CAPN1 DPF3 ATP6V0B KCNQ1 ARNT CHMP4B DYNLL2 LAMTOR3 PRKAG3 TOMM5 PARK7 WIPI1 HAP1 GMIP ANXA5 CDKN1B HSF2BP RAC1 MFN2 RAB1B MTCL2 HAX1 PARP1 SLC35C1 CFLAR
